Paper: PMC4941301
Gene lists read by software from the paper's tables and supplementary files (Rummagene). Names were converted to human gene symbols, whatever the organism studied; row order is not kept.

Column: oncotarget-07-16112.nxml--Gene
Caption: of microarrays data and analysis of relevant candidate genes was conducted by RT-qPCR (Table **2**)  Gene expression analyses of neuroblastoma xenografts following cinacalcet treatment conducted by RT-qPCRFold changeCaSRMYCNID2TERTNFLTUBB3S100βEPHA2NTRK1NTRK3p75/NTRERBB3GRP78ATF4CHOPTRB3CALRPUMANOXACDH1CDH12Snail1SlugTWIST1TGFβTGFβ2TGFβ3COL1A1COL3VIMCTGFFNKRT19MMP2CDH5CTCFLSSX4/4BGAGE-P1GAGE-P2GAGE-P3MAGE-A2MAGE-A3NY-ESO-1PRKCARYR2ADCY8Angpt1Angpt2Tie1KdrCdh5αSmaPdgfraCd68Mmp9Tgfb
Genes (29): ADCY8, ATF4, BBC3, CALR, CCN2, CDH1, CDH12, CDH5, COL1A1, CTCFL, DDIT3, EPHA2, ERBB3, FN1, HSPA5, ID2, KRT19, MMP2, MYCN, NEFL, NTRK1, NTRK3, PMAIP1, PRKCA, RYR2, TERT, TUBB3, TWIST1, VIM

Column: oncotarget-07-16112-s003.xls-Homo_sapiens_heat_map_2-SymbolsA
Caption: Low stringency analyses (P-value≤0.01) identified 61 up-regulated and 32 down-regulated transcripts (Figure 5A and **Supplementary Table S2**)
Genes (18): CNBD1, CTCFL, FAM78B, GABRA3, NEUROD4, NTRK3, PDLIM3, POU2F3, PRKCA, RBMS3, RTL5, RYR2, SEZ6L, SLC17A8, SPZ1, SULT1C4, SYNPO2, TENM1
